Paper: PMC11921555
Source: Rummagene, which extracts columns of genes from supplementary tables. Genes are given as human symbols even where the study used another organism, and not in the table's order.

Column: 12864_2025_11467_MOESM2_ESM.pdf-0-Unnamed_0
Genes (13): PPARG, PNPLA2, HSF1, ELOVL6, HSPA1A, PFDN5, UCP1, TBP, ELOVL3, CPT1A, GAPDH, FABP4, FASN
